Paper: PMC7985311
Gene lists read by software from the paper's tables and supplementary files (Rummagene). Names were converted to human gene symbols, whatever the organism studied; row order is not kept.

Column: 41598_2021_85930_MOESM3_ESM.xlsx-Sheet1-Unnamed_5
Caption: genes differentially expressed, with FPKM < 1 for all samples being excluded. Among them, 400**3**  Supplementary Data 3
Genes (10): ABCA1 ABCA12 ABCA4 ABCA5 ABCA8 ABCB6 ABCC6 ABCC8 ABCD1 ABCE1

Column: 41598_2021_Article_85930.nxml--Upregulated
Caption: genes in the control samples (A549; yellow) or the treatment samples (A549/DDP; pink) with |log**2**  Top 10 down- and up-regulated mRNAs in A549/DDP vs. A549 cells, as were detected by RNA-seqGene IDST6GAL2VIL1USH1CIGSF11A1CFPLPPR1ANKS4BF7PLCXD3HAO1
Genes (9): ADGRF1 ALPP CDH11 CELF2 LAMA1 MME PCP4 S1PR1 SPINK6

Column: 41598_2021_Article_85930.nxml--Unnamed_2
Genes (10): A1CF ANKS4B F7 HAO1 IGSF11 PLCXD3 PLPPR1 ST6GAL2 USH1C VIL1

Column: 41598_2021_85930_MOESM7_ESM.xlsx-A549DDP_only_SNPs-SNPs_present_in_both_A549_DDP_duplicate_samples_but_absent_from_A549_samples
Caption: of the duplicate samples. For example, the A549 cells’ SNPs for TP53 were at Chr1**7**  Supplementary Data 7
Genes (613): AASS ABCA1 ABCA12 ABCA5 ABCA8 ABCD1 ADAMTS7 ADAT3 ADGRB2 ADGRE1 ADGRF1 ADGRF4 ADM5 ADORA1 AGFG2 AGRN AKR1B1 AKR1C1 AKR1C2 AKR1C3 ALOX5 ALPG ALPK2 ALPP ALX4 AMPD3 ANK1 ANLN ANTXR2 ANXA4 ANXA8 APOBEC3C APOBEC3F APOL1 ARAP3 ARHGAP30 ARHGEF37 ARID3A ARL6IP6 ARRDC4 ARSA ARSG ARVCF ASAH1 ASCC3 ASPM ASTN2 ATG16L2 ATL1 ATP10D ATRNL1 AURKA AURKB AVPI1 AXIN2 AZU1 B4GALNT3 BCL2L15 BCO2 BEGAIN BIRC5 BMAL2 BMPER BOC BRCA1 BST2 BTBD3 BUB1B C1QTNF6 C1R C1orf226 C21orf58 C22orf23 C2CD3 C3 CA8 CABLES2 CABYR CADM1 CADM3 CCDC34 CCDC77 CCL26 CCN5 CCNA2 CCNF CCSAP CD302 CD36 CD70 CDC20 CDC6 CDCA2 CDCA5 CDCA8 CDCP1 CDH1 CDH11 CDH5 CDH7 CDIP1 CDK14 CDKN1A CDS1 CDT1 CDYL2 CEACAM19 CELF2 CEND1 CENPA CENPF CENPN CENPU CENPW CEP55 CFI CHTF18 CIT CKAP2 CLDN4 CLMP CLTCL1 CNTNAP3B COL12A1 COL16A1 COL17A1 COL21A1 COL26A1 COL3A1 COL4A1 COL4A2 COL5A1 COL6A1 COL6A2 CPA4 CPVL CRISP3 CRISPLD1 CRYBG1 CSTA CTSB CTSC CTTNBP2 CTXN1 CXCL1 CYFIP2 CYP2U1 CYP39A1 CYSRT1 DCLK2 DDIAS DENND2B DENND5B DEPDC1 DHCR7 DHFR DHX58 DIO2 DIRAS2 DLC1 DLG1 DLGAP5 DNAAF9 DNAI3 DNAJC10 DNAJC18 DNAJC22 DNER DNM3 DOCK8 DPYSL4 DSC3 DSE DTL DTX2 DTX4 DUSP8 E2F7 EBI3 EDA2R EDIL3 EFR3B EHF ELAPOR1 EME1 ENPP4 ENTPD8 EPHB2 EPN3 ERCC6 ESCO2 ESPL1 ETNK2 EXO1 F11R FAAH2 FADS1 FADS2 FAM110B FAM110C FAM169A FAM43A FANCI FAS FBN1 FBN2 FBXL18 FBXO2 FDFT1 FERMT1 FLRT2 FN1 FOSL2 FOXM1 FOXN3 FRMD5 FSD1 FSTL4 FUT8 GAL3ST1 GALNT12 GALNT9 GARS1 GATA2 GATA5 GCNT1 GFOD1 GFPT2 GGH GINS1 GINS2 GINS4 GLCCI1 GLIPR1 GLRB GLS GLUL GPC1 GPCPD1 GPNMB GRAMD2B GREB1 GRIK2 GRIN2C GRIN3B GRIP2 GTSE1 GUCY1A2 H1-2 H2BC4 H4C14 HAP1 HAPLN3 HASPIN HEG1 HERC5 HES2 HHAT HLA-B HLA-C HLA-F HMMR HNF1A HOXB9 HSDL2 HSPA4L ICAM1 ICAM5 IFI16 IFIH1 IFIT1 IFIT2 IFIT3 IFITM2 IFNGR1 IGFBP2 IGFBP7 IGFL2 IGFL4 IGSF10 IKBKE IL11 INPP5D IQANK1 IQGAP3 IRF7 ISCU ITGB2 ITPR2 JOSD2 KANK3 KCNU1 KDM4B KIF14 KIF18B KIF4A KIF7 KLK10 KLRC2 KLRG1 KRT15 KRTAP3-1 LAMA1 LAMA4 LAMB3 LAMC2 LARS2 LDLR LGMN LIFR LIPG LOXL4 LRP1 LTBP2 MAD2L1 MAFK MALT1 MANSC4 MAP3K8 MAPK11 MAPK8IP2 MARCOL MAT2A MBOAT7 MCAM MCC MCM2 MCOLN3 MDM2 MEGF6 MELTF METRNL MFGE8 MICA MICALL1 MICB MILR1 MKI67 MMP2 MPP1 MR1 MRAS MSX1 MSX2 MTARC1 MTERF4 MUC5B MX1 MXRA8 MYBL2 MYH14 MYZAP NABP1 NACC2 NANOS1 NAPRT NAV3 NCAM1 NCAPG NCKAP5 NECTIN4 NEDD4 NEFL NEK10 NEK2 NEURL1B NID1 NKX3-1 NLGN4Y NLRC5 NMNAT2 NOP53 NOTCH1 NPC1 NPHS1 NPNT NR1H3 NREP NRG1 NSMCE4A NTN1 NUF2 NXN OAS3 OIP5 OLR1 OPN3 PANK1 PAQR5 PARP10 PARP14 PARP8 PARPBP PBK PBX1 PCDH7 PCDHA11 PCDHA12 PCDHA4 PCSK6 PDE6G PELI3 PFKFB2 PGCKA1 PGM2L1 PHACTR2 PHLPP2 PI4K2A PIEZO2 PIK3CD PIK3IP1 PIK3R3 PLA2G4C PLAT PLAU PLBD1 PLEKHA2 PLEKHS1 PLK1 PLPPR3 PLXDC2 PLXNB3 PNPLA4 PODXL POFUT3 POLG2 POLH POMGNT2 PPARGC1A PPL PPM1H PPP2R1B PRKCH PRR11 PRR5L PRRG4 PRRT3 PRSS23 PSAP PTCHD4 PTK2B PTPRD PTPRG PTPRS PXDN PYGB RAB11FIP1 RAB27A RAP2B RBM20 RBM3 RECQL4 REEP2 RETREG1 RFTN1 RHCG RIGI RMI2 RND1 RND3 RNF157 RNF208 RRAGD RRM2 S1PR1 SAA1 SACK1D SAMD9 SCAMP5 SCEL SCNN1A SCX SEC14L4 SEMA3A SERINC5 SESN1 SGK1 SHC1 SHCBP1 SIK2 SIPA1L1 SKAP1 SLC22A4 SLC25A27 SLC26A2 SLC37A1 SLC39A8 SLC43A2 SLC44A2 SLC52A1 SLC6A14 SLC6A6 SLC7A8 SLC9A3 SLC9A7 SLCO1B3 SLFN11 SMAD2 SMAD6 SMOX SMTN SNCA SNN SNX10 SOX9 SP110 SP140L SPATA18 SPC24 SPINK13 SPINK6 SPINT1 SPP1 SPRY3 SPTSSA SRCIN1 SRGAP3 SRPK3 ST3GAL6 STARD4 STEAP2 STIL STING1 STK17A STK33 STRIP2 STX2 SUGCT SUMF1 SVEP1 SYNC SYTL4 TACC3 TBX18 TBX6 TBXAS1 TCF4 TCF7 TEDC2 TENM3 TFPI2 TGM3 THSD1 TICRR TIGAR TINCR TLR3 TMEM170B TMEM220 TMEM65 TMT1A TNFAIP2 TNFAIP3 TNFRSF10A TNFRSF10B TNFRSF10C TNFSF13 TNFSF14 TNFSF9 TNS2 TNS4 TOP2A TP53I13 TP53INP1 TRAF4 TRANK1 TRAPPC2B TRIB2 TRIM22 TRIML2 TSPAN10 TSPAN8 TTC32 TUSC3 UHRF1 ULBP2 UNKL VASP VIL1 VWDE WFS1 WIPF1 WNT11 WNT5A XPC XPOT XPR1 YIPF4 YPEL3 ZC3H12C ZDBF2 ZDHHC2 ZMAT3 ZNF197 ZNF229 ZNF266 ZNF28 ZNF304 ZNF319 ZNF331 ZNF35 ZNF467 ZNF488 ZNF502 ZNF529 ZNF585A ZNF585B ZNF761 ZNF772 ZNF79 ZNF791 ZSWIM4 ZWINT

Column: 41598_2021_85930_MOESM7_ESM.xlsx-A549DDP_only_SNPs-Unnamed_9
Caption: of the duplicate samples. For example, the A549 cells’ SNPs for TP53 were at Chr1**7**  Supplementary Data 7
Genes (613): AASS ABCA1 ABCA12 ABCA5 ABCA8 ABCD1 ADAMTS7 ADAT3 ADGRB2 ADGRE1 ADGRF1 ADGRF4 ADM5 ADORA1 AGFG2 AGRN AKR1B1 AKR1C1 AKR1C2 AKR1C3 ALOX5 ALPG ALPK2 ALPP ALX4 AMPD3 ANK1 ANLN ANTXR2 ANXA4 ANXA8 APOBEC3C APOBEC3F APOL1 ARAP3 ARHGAP30 ARHGEF37 ARID3A ARL6IP6 ARRDC4 ARSA ARSG ARVCF ASAH1 ASCC3 ASPM ASTN2 ATG16L2 ATL1 ATP10D ATRNL1 AURKA AURKB AVPI1 AXIN2 AZU1 B4GALNT3 BCL2L15 BCO2 BEGAIN BIRC5 BMAL2 BMPER BOC BRCA1 BST2 BTBD3 BUB1B C1QTNF6 C1R C1orf226 C21orf58 C22orf23 C2CD3 C3 CA8 CABLES2 CABYR CADM1 CADM3 CCDC34 CCDC77 CCL26 CCN5 CCNA2 CCNF CCSAP CD302 CD36 CD70 CDC20 CDC6 CDCA2 CDCA5 CDCA8 CDCP1 CDH1 CDH11 CDH5 CDH7 CDIP1 CDK14 CDKN1A CDS1 CDT1 CDYL2 CEACAM19 CELF2 CEND1 CENPA CENPF CENPN CENPU CENPW CEP55 CFI CHTF18 CIT CKAP2 CLDN4 CLMP CLTCL1 CNTNAP3B COL12A1 COL16A1 COL17A1 COL21A1 COL26A1 COL3A1 COL4A1 COL4A2 COL5A1 COL6A1 COL6A2 CPA4 CPVL CRISP3 CRISPLD1 CRYBG1 CSTA CTSB CTSC CTTNBP2 CTXN1 CXCL1 CYFIP2 CYP2U1 CYP39A1 CYSRT1 DCLK2 DDIAS DENND2B DENND5B DEPDC1 DHCR7 DHFR DHX58 DIO2 DIRAS2 DLC1 DLG1 DLGAP5 DNAAF9 DNAI3 DNAJC10 DNAJC18 DNAJC22 DNER DNM3 DOCK8 DPYSL4 DSC3 DSE DTL DTX2 DTX4 DUSP8 E2F7 EBI3 EDA2R EDIL3 EFR3B EHF ELAPOR1 EME1 ENPP4 ENTPD8 EPHB2 EPN3 ERCC6 ESCO2 ESPL1 ETNK2 EXO1 F11R FAAH2 FADS1 FADS2 FAM110B FAM110C FAM169A FAM43A FANCI FAS FBN1 FBN2 FBXL18 FBXO2 FDFT1 FERMT1 FLRT2 FN1 FOSL2 FOXM1 FOXN3 FRMD5 FSD1 FSTL4 FUT8 GAL3ST1 GALNT12 GALNT9 GATA2 GATA5 GCNT1 GFOD1 GFPT2 GGH GINS1 GINS2 GINS4 GLCCI1 GLIPR1 GLRB GLS GLUL GPC1 GPCPD1 GPNMB GRAMD2B GREB1 GRIK2 GRIN2C GRIN3B GRIP2 GTSE1 GUCY1A2 H1-2 H4C14 HAP1 HAPLN3 HASPIN HEG1 HERC5 HES2 HHAT HLA-B HLA-C HLA-F HMMR HNF1A HOXB9 HSDL2 HSPA4L ICAM1 ICAM5 IFI16 IFIH1 IFIT1 IFIT2 IFIT3 IFITM2 IFNGR1 IGFBP2 IGFBP7 IGFL2 IGFL4 IGSF10 IKBKE IL11 INPP5D IQANK1 IQGAP3 IRF7 ISCU ITGB2 ITPR2 JOSD2 KANK3 KCNU1 KDM4B KIF14 KIF18B KIF4A KIF7 KLK10 KLRC2 KLRG1 KRT15 KRTAP3-1 LAMA1 LAMA4 LAMB3 LAMC2 LARS2 LDLR LGMN LIFR LIPG LOXL4 LRP1 LTBP2 MAD2L1 MAFK MALT1 MANSC4 MAP3K8 MAPK11 MAPK8IP2 MARCOL MAT2A MBOAT7 MCAM MCC MCM2 MCOLN3 MDM2 MEGF6 MELTF METRNL MFGE8 MICA MICALL1 MICB MILR1 MKI67 MMP2 MPP1 MR1 MRAS MSX1 MSX2 MTARC1 MTERF4 MUC5B MX1 MXRA8 MYBL2 MYH14 MYZAP NABP1 NACC2 NANOS1 NAPRT NAV3 NCAM1 NCAPG NCKAP5 NECTIN4 NEDD4 NEFL NEK10 NEK2 NEURL1B NID1 NKX3-1 NLGN4Y NLRC5 NMNAT2 NOP53 NOTCH1 NPC1 NPHS1 NPNT NR1H3 NREP NRG1 NSMCE4A NTN1 NUF2 NXN OAS3 OIP5 OLR1 OPN3 PANK1 PAQR5 PARP10 PARP14 PARP8 PARPBP PBK PBX1 PCDH7 PCDHA11 PCDHA12 PCDHA4 PCSK6 PDE6G PELI3 PFKFB2 PGCKA1 PGM2L1 PHACTR2 PHLPP2 PI4K2A PIEZO2 PIK3CD PIK3IP1 PIK3R3 PLA2G4C PLAT PLAU PLBD1 PLEKHA2 PLEKHS1 PLK1 PLPPR3 PLXDC2 PLXNB3 PNPLA4 PODXL POFUT3 POLG2 POLH POLR2J3 POMGNT2 PPARGC1A PPL PPM1H PPP2R1B PRKCH PRR11 PRR5L PRRG4 PRRT3 PRSS23 PSAP PTCHD4 PTK2B PTPRD PTPRG PTPRS PXDN PYGB RAB11FIP1 RAB27A RAP2B RBM20 RBM3 RECQL4 REEP2 RETREG1 RFTN1 RHCG RIGI RMI2 RND1 RND3 RNF157 RNF208 RRAGD RRM2 S1PR1 SAA1 SACK1D SAMD9 SCAMP5 SCEL SCNN1A SCX SEC14L4 SEMA3A SERINC5 SESN1 SGK1 SHC1 SHCBP1 SIK2 SIPA1L1 SKAP1 SLC22A4 SLC25A27 SLC26A2 SLC37A1 SLC39A8 SLC43A2 SLC44A2 SLC52A1 SLC6A14 SLC6A6 SLC7A8 SLC9A3 SLC9A7 SLCO1B3 SLFN11 SMAD2 SMAD6 SMOX SMTN SNCA SNN SNX10 SOD2 SOX9 SP110 SP140L SPATA18 SPC24 SPINK13 SPINK6 SPINT1 SPP1 SPRY3 SPTSSA SRCIN1 SRGAP3 SRPK3 ST3GAL6 STARD4 STEAP2 STIL STING1 STK17A STK33 STRIP2 STX2 SUGCT SUMF1 SVEP1 SYNC SYTL4 TACC3 TBX18 TBX6 TBXAS1 TCF4 TCF7 TEDC2 TENM3 TFPI2 TGM3 THSD1 TICRR TIGAR TINCR TLR3 TMEM170B TMEM220 TMEM65 TMT1A TNFAIP2 TNFAIP3 TNFRSF10A TNFRSF10B TNFRSF10C TNFSF13 TNFSF14 TNFSF9 TNS2 TNS4 TOP2A TP53I13 TP53INP1 TRAF4 TRANK1 TRAPPC2B TRIB2 TRIM22 TRIML2 TSPAN10 TSPAN8 TTC32 TUSC3 UHRF1 ULBP2 UNKL VASP VIL1 VWDE WFS1 WIPF1 WNT11 WNT5A XPC XPOT XPR1 YIPF4 YPEL3 ZC3H12C ZDBF2 ZDHHC2 ZMAT3 ZNF197 ZNF229 ZNF266 ZNF28 ZNF304 ZNF319 ZNF331 ZNF35 ZNF467 ZNF488 ZNF502 ZNF529 ZNF585A ZNF585B ZNF761 ZNF772 ZNF79 ZNF791 ZSWIM4 ZWINT

Column: 41598_2021_85930_MOESM7_ESM.xlsx-A549DDP_only_Indels-Indels_present_in_both_A549_DDP_duplicate_samples_but_absent_from_A549_samples
Caption: of the duplicate samples. For example, the A549 cells’ SNPs for TP53 were at Chr1**7**  Supplementary Data 7
Genes (262): AASS ABCA5 ACSM3 ADAM19 ADAT3 ADORA1 AGRN AKR1B1 AKR1B10 AKR1C2 ANK1 ANLN APOBEC3F APOL1 ARHGAP30 ARRDC4 ARSG ASB16 ASPM ATG16L2 B3GNT5 BCL2L15 BMP2 BOC BRCA1 BRIP1 C1QTNF6 C1R C1orf226 C21orf58 C22orf23 C3 CABLES2 CADM1 CBARP CD70 CDH1 CDH11 CDK14 CDKN1A CELF2 CENPA CENPK CENPN CEP55 CLDN4 COL12A1 COL17A1 COL3A1 COL4A2 CPA4 CPT2 CRYBG1 CTPS2 CTSC CXCL8 CYFIP2 CYP27B1 CYP39A1 DCLK2 DENND11 DENND5B DHFR DHRS3 DLC1 DLGAP5 DNAJC1 DNAJC22 DSC3 DUSP8 EDA2R EDIL3 EDN1 EIF4E3 ESCO2 EVA1A FADS1 FADS2 FAM241A FBLN1 FBXL18 FERMT1 FGFR3 FMR1 FOSB FOXN3 FSTL4 FUT8 GALNT11 GFOD1 GINS1 GLS GPCPD1 GPX2 GRAMD2B GRIN2C GRIP2 GUCY1A2 H4C14 HAP1 HEG1 HLA-B HLA-C HMGA1 HMGCS1 HMMR HPGD HSPA2 HSPA4L ICAM1 ICAM5 IFNGR1 IL11 IQANK1 IRF1 IRS2 ITGA11 JADE1 KANK3 KCNJ2 L1CAM LACC1 LDLR LHPP MALT1 MAP1B MAP3K8 MARS1 MCAM MDM2 MEIOC MFGE8 MGAT5B MICALL1 MICB MMP2 MR1 MSX2 MXRA8 MYADM NABP1 NANOS1 NCAM1 NDST1 NECTIN4 NEK10 NKX3-1 NLGN4Y NTN1 OLR1 PARP14 PBX1 PCDH7 PCSK6 PDGFD PFKFB2 PGM2L1 PHACTR2 PHLPP2 PIK3CD PIK3IP1 PKIA PLAGL1 PLAU PLBD1 PLEKHA2 PLEKHA5 PLK1 PLXDC2 PODXL POLG2 POLH PPP2R1B PRKCG PRR11 PRR5L PRRG1 PRRG4 PRSS23 PSAP PTCHD4 PTPN14 PTPRS RAP2B RND3 RNF157 RPS16 RRM2 SACK1E SCNN1A SEMA3A SERINC5 SGK1 SLC16A2 SLC16A6 SLC26A2 SLC29A4 SLC2A3 SLC38A7 SLC6A6 SLC9A7 SMAD2 SMAD6 SMOX SORT1 SOX9 SP110 SP140L SPAG1 SPATA18 SPC24 SPINK13 SPP1 SPRED1 ST3GAL6 STARD4 STEAP2 STX2 SULF2 SYAP1 SYNC SYNPO TBL1X TBX18 TCF4 TEAD1 TENM3 TFPI2 TIGAR TLE4 TMEM81 TMEM97 TMT1A TNFAIP3 TNFRSF10C TNFSF15 TNFSF9 TNS2 TNS4 TP53INP1 TRAF4 TRIB2 TRIM22 TRIML2 TUSC3 TWIST1 UNKL WNT5A ZC3H12C ZDHHC2 ZMAT3 ZNF197 ZNF266 ZNF28 ZNF35 ZNF503 ZNF529 ZNF585A ZNF585B ZNF611 ZNF761 ZSWIM4

Column: 41598_2021_85930_MOESM7_ESM.xlsx-A549DDP_only_Indels-Unnamed_8
Caption: of the duplicate samples. For example, the A549 cells’ SNPs for TP53 were at Chr1**7**  Supplementary Data 7
Genes (261): AASS ABCA5 ACSM3 ADAM19 ADAT3 ADORA1 AGRN AKR1B1 AKR1B10 AKR1C2 ANK1 ANLN APOBEC3F APOL1 ARHGAP30 ARRDC4 ARSG ASB16 ASPM ATG16L2 B3GNT5 BCL2L15 BMP2 BOC BRCA1 BRIP1 C1QTNF6 C1R C1orf226 C21orf58 C22orf23 C3 CABLES2 CADM1 CBARP CD70 CDH1 CDH11 CDK14 CDKN1A CELF2 CENPA CENPK CENPN CEP55 CLDN4 COL12A1 COL17A1 COL3A1 COL4A2 CPA4 CPT2 CRYBG1 CTPS2 CTSC CXCL8 CYFIP2 CYP27B1 CYP39A1 DCLK2 DENND11 DENND5B DHFR DHRS3 DLC1 DLGAP5 DNAJC1 DNAJC22 DSC3 DUSP8 EDA2R EDIL3 EDN1 EIF4E3 ESCO2 EVA1A FADS1 FADS2 FAM241A FBLN1 FBXL18 FERMT1 FGFR3 FMR1 FOSB FOXN3 FSTL4 FUT8 GALNT11 GFOD1 GINS1 GLS GPCPD1 GPX2 GRAMD2B GRIN2C GRIP2 GUCY1A2 H4C14 HAP1 HEG1 HLA-B HLA-C HMGA1 HMGCS1 HMMR HPGD HSPA2 HSPA4L ICAM1 ICAM5 IFNGR1 IL11 IQANK1 IRF1 IRS2 ITGA11 JADE1 KANK3 KCNJ2 L1CAM LACC1 LDLR LHPP MALT1 MAP1B MAP3K8 MCAM MDM2 MEIOC MFGE8 MGAT5B MICALL1 MICB MMP2 MR1 MSX2 MXRA8 MYADM NABP1 NANOS1 NCAM1 NDST1 NECTIN4 NEK10 NKX3-1 NLGN4Y NTN1 OLR1 PARP14 PBX1 PCDH7 PCSK6 PDGFD PFKFB2 PGM2L1 PHACTR2 PHLPP2 PIK3CD PIK3IP1 PKIA PLAGL1 PLAU PLBD1 PLEKHA2 PLEKHA5 PLK1 PLXDC2 PODXL POLG2 POLH PPP2R1B PRKCG PRR11 PRR5L PRRG1 PRRG4 PRSS23 PSAP PTCHD4 PTPN14 PTPRS RAP2B RND3 RNF157 RPS16 RRM2 SACK1E SCNN1A SEMA3A SERINC5 SGK1 SLC16A2 SLC16A6 SLC26A2 SLC29A4 SLC2A3 SLC38A7 SLC6A6 SLC9A7 SMAD2 SMAD6 SMOX SORT1 SOX9 SP110 SP140L SPAG1 SPATA18 SPC24 SPINK13 SPP1 SPRED1 ST3GAL6 STARD4 STEAP2 STX2 SULF2 SYAP1 SYNC SYNPO TBL1X TBX18 TCF4 TEAD1 TENM3 TFPI2 TIGAR TLE4 TMEM81 TMEM97 TMT1A TNFAIP3 TNFRSF10C TNFSF15 TNFSF9 TNS2 TNS4 TP53INP1 TRAF4 TRIB2 TRIM22 TRIML2 TUSC3 TWIST1 UNKL WNT5A ZC3H12C ZDHHC2 ZMAT3 ZNF197 ZNF266 ZNF28 ZNF35 ZNF503 ZNF529 ZNF585A ZNF585B ZNF611 ZNF761 ZSWIM4

Column: 41598_2021_85930_MOESM6_ESM.xls-Only_resistance_keyword-Unnamed_6
Caption: (Supplementary file 2). Due to the large number of the predicted miRNA-mRNA targets (> 1**6**)  Supplementary Data 6
Genes (23): AKT1 AKT2 ARAF ID1 KRAS MAPK1 MAPK3 MDM2 NRAS PIK3CB PIK3CD PIK3R1 PIK3R3 PTEN RAF1 RALB RAP1B RAP2B RASD1 RASD2 RRAS TP53 YBX1

Column: 41598_2021_85930_MOESM6_ESM.xls-Only_resistance_keyword-Unnamed_7
Caption: (Supplementary file 2). Due to the large number of the predicted miRNA-mRNA targets (> 1**6**)  Supplementary Data 6
Genes (22): AKT1 AKT2 ARAF KRAS MAPK1 MAPK3 MDM2 NRAS PIK3CB PIK3CD PIK3R1 PIK3R3 PTEN RAF1 RALB RAP1B RAP2B RASD1 RASD2 RRAS TP53 YBX1

Column: 41598_2021_85930_MOESM6_ESM.xls-Top_5_up_and_down_miR-Unnamed_6
Caption: (Supplementary file 2). Due to the large number of the predicted miRNA-mRNA targets (> 1**6**)  Supplementary Data 6
Genes (11): AKT2 ID1 KRAS MAPK1 NRAS PIK3CD PTEN RALB RAP1B RAP2B TP53

Column: 41598_2021_85930_MOESM6_ESM.xls-Top_5_up_and_down_miR-Unnamed_7
Caption: (Supplementary file 2). Due to the large number of the predicted miRNA-mRNA targets (> 1**6**)  Supplementary Data 6
Genes (10): AKT2 KRAS MAPK1 NRAS PIK3CD PTEN RALB RAP1B RAP2B TP53

Column: 41598_2021_85930_MOESM6_ESM.xls-Top_5_up_and_down_mRNA-Unnamed_6
Caption: (Supplementary file 2). Due to the large number of the predicted miRNA-mRNA targets (> 1**6**)  Supplementary Data 6
Genes (7): ID1 MDM2 PIK3R3 RALB RAP2B RASD1 RRAS

Column: 41598_2021_85930_MOESM6_ESM.xls-Top_5_up_and_down_mRNA-Unnamed_7
Caption: (Supplementary file 2). Due to the large number of the predicted miRNA-mRNA targets (> 1**6**)  Supplementary Data 6
Genes (6): MDM2 PIK3R3 RALB RAP2B RASD1 RRAS
